Paper: PMC9226023
Gene lists read by software from the paper's tables and supplementary files (Rummagene). Names were converted to human gene symbols, whatever the organism studied; row order is not kept.

Column: 41598_2022_14897_MOESM7_ESM.doc-0-Gene
Caption: 10× cross-validation37,38. Multivariate Cox analysis helped in the selection of candidate genes (Supplemental Table **S1**)  Supplementary Table S1
Genes (15): IKBKG, TYK2, RSPH1, FOXF1, OSTF1, KIR2DL4, HRH2, TBPL1, GPA33, UCP3, BIRC3, SLC1A4, MCOLN2, MASTL, MGAT1

Column: 41598_2022_Article_14897.nxml--Gene
Caption: < 0.05 was regarded as statistically significant. Correlation of pyroptosis genes to BC (Table **2**)  Univariate analysis showing associations between pyroptosis-related gene in BRCAAIM2APIPBAK1BAXCASP1CASP3CASP4CASP5CASP8CHMP2ACHMP2BCHMP4BCHMP4CCHMP6CHMP7CYCSDHX9ELANEGSDMBGSDMCGSDMDGZMAGZMBHMGB1IL18IL1AIL1BIRF1IRF2NAIPNLRC4NLRP1NLRP9TP53TP63ZBP1
Genes (36): ZBP1, BAK1, NAIP, CASP8, IL1B, APIP, CASP1, CASP4, CHMP7, GZMB, CHMP2B, ELANE, IL18, DHX9, IRF2, BAX, TP53, IRF1, GSDMD, CASP5, HMGB1, IL1A, CHMP6, NLRP1, CHMP4C, TP63, NLRP9, CHMP2A, CYCS, GSDMB, GSDMC, CHMP4B, NLRC4, AIM2, GZMA, CASP3
